Paper: PMC8758141
Source: Rummagene, which extracts columns of genes from supplementary tables. Genes are given as human symbols even where the study used another organism, and not in the table's order.

Column: elife-70472-fig4-data1.xlsx-Figure_4B-Unnamed_1; elife-70472-fig4-data1.xlsx-Figure_4M-Unnamed_1; elife-70472-fig3-data1.xlsx-Figure_3C-Unnamed_1; elife-70472-fig3-data1.xlsx-Figure_3F-Unnamed_1; elife-70472-fig3-data1.xlsx-Figure_3I-Unnamed_1
Caption: or anti-MIR20B, respectively. Raw data can be found in a Source Data file named ‘**Figure 4—source data 1**  MIR20B regulates fatty acid metabolism
Genes (7): FABP1 CPT1A PPARA SREBF1 FASN CD36 ACOX1

Column: elife-70472-fig4-data1.xlsx-Figure_4C-Unnamed_1; elife-70472-fig4-data1.xlsx-Figure_4N-Unnamed_1
Caption: or anti-MIR20B, respectively. Raw data can be found in a Source Data file named ‘**Figure 4—source data 1**  MIR20B regulates fatty acid metabolism
Genes (6): AGPAT1 GPAM DGAT1 DGAT2 GPAT2 AGPAT2

Column: elife-70472-fig2-figsupp5-data1.xlsx-Figure_2_Supplement_5CD-Unnamed_1
Caption: ***p < 0.001. Raw data can be found in a Source Data file named ‘**Figure 2—figure supplement 5—source data 1**  PPARA-3’UTR mutant blocks the effects of MIR20B on lipid metabolism
Genes (5): ACOX1 PPARA CD36 FABP1 CPT1A

Column: elife-70472-fig4-figsupp5-data1.xlsx-Figure_4_Supplement_5A-Unnamed_1; elife-70472-fig4-figsupp5-data1.xlsx-Figure_4_Supplement_5B-Unnamed_1
Caption: ns, not significant. Raw data can be found in a Source Data file named ‘**Figure 4—figure supplement 5—source data 1**  The expression of genes associated with FA uptake by MIR20B in HepG2 cells
Genes (5): SLC27A3 SLC27A4 SLC27A2 SLC27A5 SLC27A6

Column: elife-70472-fig2-figsupp2-data1.xlsx-Figure_2_Supplement_2-Unnamed_1
Caption: vs MIR NC. Raw data can be found in a Source Data file named ‘**Figure 2—figure supplement 2—source data 1**  PPARA is the primary target of the overlapped candidates
Genes (7): EPHA5 PPARA BMPR2 USP46 NAGK ITGB8 ZNFX1

Column: elife-70472-fig4-figsupp1-data1.xlsx-Figure_4_Supplement_1A-Unnamed_1; elife-70472-fig4-figsupp1-data1.xlsx-Figure_4_Supplement_1B-Unnamed_1
Caption: MIR NC+ OA. Raw data can be found in a Source Data file named ‘**Figure 4—figure supplement 1—source data 1**  The expression of PPARα target genes is regulated by MIR20B
Genes (6): ACADM ACAA1 CPT2 SLC27A1 CPT1B ACSL1
